Paper: PMC6311310
Gene lists read by software from the paper's tables and supplementary files (Rummagene). Names were converted to human gene symbols, whatever the organism studied; row order is not kept.

Column: BMRI2018-7485020.nxml--Location
Caption: reported cases with ISCMs that originated from RCCs, including our patient, are presented in **Table 1**  Case reports of ISCM from RCCC7T12C4T2L1T5C2T6-7C5T4-5
Genes (6): C2, C4A, C5, C7, CD6, CYRIB
